Gene lists read by software from the paper's tables and supplementary files (Rummagene). Names were converted to human gene symbols, whatever the organism studied; row order is not kept.

Genes (9): CEBPB, EGF, IKBKB, IL6, IRF6, LEP, MAP2K7, MAPK1, SP1
Column: pone.0237442.s003.docx-0-Upstream_Regulator
Caption: either upregulated or downregulated in PLum-AI versus PLum-AD cells are shown in S2 and **S3**  Representative upstream regulators (with a positive z-score) of PLum-AI vs. PLum-AD resulting from the Gene Set Enrichment Analysis (GSEA) of transcriptomes, and their role in PCa.GSEA was performed on n = 3 samples from each cell line revealing 723 differentially expressed genes in PLum-AI vs. PLum-AD cells. PLum-AI cells showed activation of signaling networks associated with EMT, inflammation and immune response, such as EGF, IL-6, LPS, and SP1.(DOCX)  Click here for additional data file

Paper: PMC7425932
